Paper: PMC10982936
Gene lists read by software from the paper's tables and supplementary files (Rummagene). Names were converted to human gene symbols, whatever the organism studied; row order is not kept.

Column: am3c17710_si_001.pdf-0-Page
Genes (6): RPS25, RPS20, RPS21, RPS23, RPS26, RPS24
